Paper: PMC11785557
Source: Rummagene, which extracts columns of genes from supplementary tables. Genes are given as human symbols even where the study used another organism, and not in the table's order.

Column: mmc1.docx-0-Genes
Genes (19): CD36, CD4, CD68, FABP1, FABP3, IL6, SLC27A1, SLC27A4, SLC2A1, SLC2A2, SLC2A3, SLC2A4, SLC2A5, SLC38A2, SLC38A3, SLC38A4, SLC43A1, SLC7A8, TLR4
